Source: Rummagene, which extracts columns of genes from supplementary tables. Genes are given as human symbols even where the study used another organism, and not in the table's order.

Genes (35): ACE2, MAOB, SCN4A, PTGS1, HSD11B2, RXRA, HTR2C, PPARD, NR3C2, PTGS2, ACACB, PPARG, HMGCR, NR1H4, IGF1R, CA1, NFKB1, F2, MAPK8, CA2, SCN3A, CFTR, FBP1, GPBAR1, REN, DPP4, PRKAA1, FGFR1, NR1I3, MAPK10, PIK3CG, SCN9A, SCN2A, PTPN1, HSD11B1
Column: Table_3.docx-0-Name
Caption: Through network topology analysis ( **Table S3**)  Click here for additional data file

Paper: PMC9868454
